Paper: PMC13502521
Source: Rummagene, which extracts columns of genes from supplementary tables. Genes are given as human symbols even where the study used another organism, and not in the table's order.

Column: v1.xml-Table_2-GENE_SNP_FALLS_WITHIN
Genes (11): TRIM56 CLDN14 ADGRD1 PAK2 SLC16A6 MUC17 TMC2 TGFBR3 ZC3H3 RCOR1 NDUFV2

Column: v1.xml-Table_4-GENE_WITHIN_50_KB_OF_SNP
Genes (32): GPX7 ARHGEF10 CYP2C8 ABCA1 FGD4 XRCC1 TUBB2A DCC TENM3 ABCB1 PSMB1 ABCC4 SLC12A6 EPHA6 CTLA4 CEP72 CYP3A5 PPARD MIDN VAC14 SERPINB2 EPHA5 ERCC2 RPRD1B THEM5 PKNOX1 ICAM1 ERCC1 GSTP1 CDH13 EPHA4 CCNH
